Paper: PMC3773410
Source: Rummagene, which extracts columns of genes from supplementary tables. Genes are given as human symbols even where the study used another organism, and not in the table's order.

Column: BMRI2013-905429.pdf-4-On-target_gene_symbol; BMRI2013-905429.nxml--On-target_gene_symbol
Caption: As a result of this validation, we found 11 siRNAs (**Table 2**)  Selected siRNAs and their off-target overlap with on-targets of miRNAs from tarbaseZEB1/TCF8BACH1TP53INP1RERECyclin D2MBNL2VEGFAPPMitfKCNQ1MEIS1Pitx3
Genes (8): ITPKB MAPK4 PACSIN1 PLXNA3 STRADB TNK1 TYRO3 WNK3

Column: BMRI2013-905429.pdf-4-Off-target_gene_symbol; BMRI2013-905429.nxml--Off-target_gene_symbol
Genes (8): APP BACH1 KCNQ1 MBNL2 MEIS1 RERE TP53INP1 VEGFA

Column: BMRI2013-905429.pdf-7-Unnamed_1
Genes (9): ARHGAP5 CACNA1C CADM2 CTDSPL2 DIP2B FAT3 FCHO2 NOVA1 PHF20L1
